Source: Rummagene, which extracts columns of genes from supplementary tables. Genes are given as human symbols even where the study used another organism, and not in the table's order.

Genes (17): PLPP3, PCSK9, MIA3, ADAMTS7, WDR12, PHACTR1, SORT1, MRAS, ZC3HC1, ABO, LDLR, CXCL12, TCF21, MRPS6, HHIPL1, ANKS1A, LPA
Column: v1.xml-Table_7-2-Gene

Paper: PMC5408511
